Gene lists read by software from the paper's tables and supplementary files (Rummagene). Names were converted to human gene symbols, whatever the organism studied; row order is not kept.

Genes (23): BARD1 BLM BRCA2 BRIP1 CDH1 CDKN2A CHEK2 ERCC3 FANCD2 FANCG FANCM MSH2 MSH6 MUTYH NBN NF1 PALB2 PMS2 POLD1 POLE RAD50 RAD51C RAD51D
Column: v1.xml-Table_1-Group_of_Genes

Paper: PMC13805328
